Paper: PMC9154331
Source: Rummagene, which extracts columns of genes from supplementary tables. Genes are given as human symbols even where the study used another organism, and not in the table's order.

Column: szac016_suppl_supplementary_material.docx-2-Genes
Caption: enhanced angiogenesis, and several factors that could empower these functions were selected as candidates (**Supplementary Table S1**)  Click here for additional data file
Genes (19): SERPINE1, MCAM, CD34, MPO, ACAN, MMP13, SALL4, VEGFA, MRC1, PROM1, HGF, HLA-A, HLA-G, LPL, B2M, NGFR, HLA-C, NOS3, HLA-B
